Paper: PMC11220057
Source: Rummagene, which extracts columns of genes from supplementary tables. Genes are given as human symbols even where the study used another organism, and not in the table's order.

Column: 262_2024_Article_3748.nxml-Table_2-Target
Genes (6): TREM2, RIPK3, CD40, LPA, STK11, NLRP3
